Paper: PMC7036547
Gene lists read by software from the paper's tables and supplementary files (Rummagene). Names were converted to human gene symbols, whatever the organism studied; row order is not kept.

Column: main.nxml--Specificity
Caption: application settings established for each mAb panel. OX40 assay mAb panels are listed in **Table 4**  OX40 mAb Analysis PanelsOX40 mAb analysis panel for cohort 1CD3CD4CD25CD134(OX40)CD14OX40 mAb analysis panel for cohort 2CD39Integrin β7CCR7CXCR3CCR6CCR4OX40 mAb analysis panel for cohort 3PD-1TIGITCD226
Genes (9): CCR6 ENTPD1 CCR7 CXCR3 TIGIT CCR4 CD14 CD226 CD4
